Paper: PMC12032786
Source: Rummagene, which extracts columns of genes from supplementary tables. Genes are given as human symbols even where the study used another organism, and not in the table's order.

Column: 12868_2025_Article_948.nxml-Table_2-Gene_identified_as_FOXP2_target_in_this_study
Genes (19): AQR, CALM1, CASK, FLRT2, FUS, GRINA, KIAA0232, MRPL16, MTMR10, NFKBIB, P4HTM, RALGAPA1, SECISBP2L, SELENOH, SLC31A2, STK24, TAF9B, TUBB3, WAPL

Column: 12868_2025_948_MOESM4_ESM.xlsx-Adult_Male-geneId
Genes (535): AAMDC, ABCG1, ACAT2, ACO2, ACSF3, ADAMTS10, ADAMTS13, ADCY9, ADGRB1, ADORA1, AFDN, AIG1, ALS2CL, ANGPTL4, ANKRD10, ANKRD12, ANKS6, AP1G1, AP3B2, AP5Z1, APBA1, APOO, AQP3, AQR, ARC, ARHGAP27, ARHGEF28, ARID1B, ARID4B, ASB10, ATF4, ATG16L1, ATG3, ATP2A2, ATP5PF, ATP6V0C, ATP6V1H, AUH, BAHCC1, BASP1, BCDIN3D, BCOR, BCR, BMPR2, BORCS8, BRAF, BRF2, BRWD1, BSN, BTBD10, CACNA1E, CALM1, CALM2, CALU, CAMK2D, CAMSAP3, CAPS2, CARM1, CASK, CBL, CCDC88A, CCDC97, CCNA2, CCNG2, CCNI, CCT4, CDAN1, CDK13, CELF2, CENPK, CEP19, CFAP418, CHCHD3, CHCHD5, CHD1, CHD2, CHD9, CHIC2, CHMP6, CHORDC1, CIAO3, CIPC, CLPTM1L, CLTC, COPS7B, COQ10A, COX7B, CREBL2, CREBRF, CREBZF, CRIP2, CSTB, CSTF2, CTXND1, CUL4B, CWF19L1, CXCR5, CYFIP2, D2HGDH, DACT2, DAP, DCP1A, DCP1B, DCPS, DCUN1D2, DDIT4, DDX24, DLGAP1, DMD, DNAJC25, DNMT3A, DPP9, DPYSL2, DUS2, DUSP15, DUSP6, ECHDC2, EEF1A2, EEF1B2, EEF1G, EFNB1, EGFL7, EIF2S3, EIF4A2, EPC2, EPHA7, EPPK1, EVC, EXD3, EXOG, F13A1, FAM228B, FAM234A, FAM53A, FBF1, FBXL20, FBXO21, FBXO31, FBXO32, FBXO33, FBXO7, FBXW7, FICD, FLRT2, FMC1, FOXO1, FOXO4, FOXP1, FRMPD4, FSCN1, FST, FUS, FYN, FZD10, GAR1, GASK1B, GATAD2A, GFER, GGT7, GLCCI1, GLIS2, GLOD4, GLRX3, GOLGA5, GPAT4, GPR135, GPR37L1, GPR85, GRAMD1B, GRIK3, GRINA, GRIPAP1, GUSB, HAUS7, HBP1, HDAC3, HDHD2, HEXIM1, HIF1AN, HINT1, HMGCR, HMGN3, HNRNPA3, HS1BP3, HS6ST1, HSPA5, HSPA8, HSPA9, HSPBP1, HSPD1, HYCC2, IARS1, IDS, IFNGR2, IGF1R, IGHMBP2, ILF2, INO80B, INO80D, INTS12, INTS14, IRF1, IRS2, IST1, ITM2A, JCAD, JOSD1, JPH3, KARS1, KAT6A, KAT6B, KCNC1, KCNJ13, KCNJ15, KCNMB1, KCNQ3, KDM3A, KIAA0232, KIAA1143, KIF13A, KIZ, KLHDC10, KLHDC4, KLHL24, KMT2A, KMT5B, KNL1, KPNA2, KRR1, LAMC2, LCLAT1, LONRF3, LRP1, LRP1B, LRP6, LRRC55, LRRC7, LRRC75A, LSM4, LTA4H, LY75, LZTS3, MAML3, MANBA, MAP1LC3A, MARCHF4, MAST3, MBD5, MDGA2, MEF2A, MEF2D, MEGF11, METTL26, METTL5, MEX3B, MICU3, MITD1, MKLN1, MORC2, MORF4L1, MPC1, MRPL1, MRPL16, MRPL48, MSH4, MSL1, MT-ND4, MT-ND6, MTCL2, MTMR10, MTRF1, MUL1, MXRA5, MYBL2, MYC, MYH10, MYNN, NCBP3, NCOA7, NDUFS7, NDUFV3, NEMF, NEURL4, NEUROD1, NFAM1, NFKBIB, NFS1, NHLRC2, NHSL2, NOL4, NOL6, NOL7, NOL8, NONO, NOTCH1, NR1H3, NR2F1, NR2F2, NRDE2, NRP1, NSFL1C, NSRP1, NUP35, OAF, OCA2, OSTC, P4HTM, PAFAH1B1, PAX2, PCDH9, PCMTD2, PCOLCE2, PCYOX1, PCYT2, PDIA4, PDPR, PDXK, PEAK1, PFDN4, PHF23, PHF3, PHF7, PHLDB2, PHTF1, PIK3R4, PIM3, PINX1, PKDCC, PLPBP, PLXDC2, POLD1, POLG, POLR2K, POLR3E, POU3F2, PPFIA2, PPIL3, PPM1L, PPP1R3G, PRDX1, PRELID3A, PRMT1, PRMT9, PRPF40A, PRRC1, PSMA3, PSMF1, PSMG3, PSPC1, PTCH1, PTEN, PTPN4, PTPRN2, RAB11A, RAB3IL1, RAB7B, RAD1, RAD23B, RAF1, RALGAPA1, RAN, RAPGEF5, RASA3, RASEF, RBFOX1, RBL2, RCAN1, RECQL5, REG4, RELT, REM1, RERE, RFXANK, RHOF, RIMS4, RMC1, RNF146, RNF220, ROCK2, RPL23, RPL29, RPL4, RPL7A, RPP14, RPS26, RPS29, RPTOR, RTCB, RXRG, SACM1L, SACS, SALL3, SAMD12, SCOC, SCYL3, SDC3, SEC14L1, SEC16A, SECISBP2L, SELENOH, SEMA3A, SENP7, SEPSECS, SERINC1, SERINC5, SETD6, SF3B6, SFT2D2, SIRT2, SKIDA1, SLC25A29, SLC27A4, SLC31A2, SLC35F2, SLC38A10, SLC38A2, SLC48A1, SLC7A6, SMAP1, SMARCE1, SNAPC2, SNN, SNTG2, SNX10, SOD2, SOX9, SPAG9, SPATA17, SPEN, SPIN1, SPINK2, SPOCK1, SPRED1, SPRY2, SPRY3, SPRYD7, SRCIN1, SREK1IP1, SRM, SRSF4, SS18, SSBP2, STK24, STOX2, STX6, SUPT7L, SV2A, SYBU, SYT7, TAF10, TAF1D, TAF9B, TBC1D1, TBC1D13, TBCK, TBL1X, TCAF2, TCF12, TCP11L2, TFAP2B, TFPT, TIPRL, TMED7, TMEM131, TMEM131L, TMEM161A, TMEM242, TMEM64, TMPRSS2, TNRC18, TNRC6C, TOE1, TOMM6, TP53INP1, TPD52, TPRA1, TRAPPC8, TRIM65, TRIP12, TRIP4, TRMT1, TRPS1, TRUB2, TSC1, TTC13, TTC3, TTC9, TTF1, TUBB3, TUBGCP4, TVP23A, TXNDC9, TYW2, UACA, UBB, UBE2D3, UBE2S, UBIAD1, UBQLN1, UBR5, UPF2, UPRT, UQCR11, USF1, USP30, USP44, USP48, USP9X, UTP6, UTS2B, VDAC3, VIRMA, VPS72, VTI1A, WAPL, WARS1, WDR25, WDR75, WDR93, YWHAH, ZAR1, ZBTB42, ZBTB45, ZBTB46, ZC3HC1, ZDHHC6, ZEB2, ZFYVE1, ZMIZ1, ZNF236, ZNF281, ZNF335, ZNF839, ZNHIT3, ZRANB2

Column: 12868_2025_948_MOESM4_ESM.xlsx-Adult_Female-geneId
Genes (303): ABCG1, ACSF3, ACTG1, ADAMTS13, ADAMTS2, ADGRG6, ADRA2C, AHSA1, ALG6, AMER2, ANAPC15, ANGPT4, ANHX, AP1G1, AP5Z1, ARHGAP15, ARHGAP18, ARID1B, ARID2, ATOSA, ATP2A1, ATP2B2, ATXN10, AVEN, BCDIN3D, BCL6, BORCS8, BRF2, BRWD1, BTBD9, CACNG7, CACUL1, CALM1, CALM2, CAMK2A, CCDC117, CCDC127, CCDC13, CCNA2, CCNT1, CCT8, CDCA2, CDHR3, CFAP418, CHD2, CHD9, CHIC2, CHN2, CKAP4, CLTC, COG6, COX7B, CRBN, CREBL2, CTNNB1, CTSC, CTXN1, CWF19L1, DHX8, DISP1, DNAAF9, DNAH3, DNAJC24, DOCK4, DPP6, DSTYK, DTHD1, EEF1A2, EEF1B2, EIF4E2, EIF6, ELP3, ENKUR, EPC2, EPS15, ERI3, ESYT2, EXOSC7, FAM135A, FAM193A, FASTKD4, FBXO21, FBXO31, FBXO7, FEZF2, FGD4, FGD5, FMC1, FMOD, FNDC3A, FOXO4, FRRS1L, FSTL5, GALK2, GALNT1, GAPDH, GAR1, GLCCI1, GLRX3, GNAS, GNAZ, GPAA1, GRIK2, GRK5, GTF3C1, HEXIM1, HNRNPAB, HNRNPC, HOMER3, HOXC13, HS1BP3, HS3ST2, HSPBP1, HSPD1, ID4, IGF1R, INO80B, INO80E, INTS11, IRF2BP2, IRS2, IRX5, IST1, JMJD4, KAT6A, KATNIP, KCNJ15, KCNK3, KDM5A, KDM6A, KIAA0232, KMT2A, KNL1, LAS1L, LASP1, LGI2, LIMD1, LMAN1, LRP6, MAN2B2, MANBA, MAPRE2, MDM4, MEF2A, MEST, METTL26, MFF, MGLL, MGRN1, MID1IP1, MLLT10, MLLT11, MORC2, MORF4L1, MRPL1, MRPL15, MRPL39, MRPL48, MRPS7, MSH4, MSH6, MSL1, NAV2, NCOA7, NDRG3, NDUFS7, NEMF, NEURL4, NFATC1, NMD3, NOL8, NPHS1, NUP54, OLFM1, PALLD, PARD3B, PCCA, PCYOX1, PDCD6, PDE7B, PDIA3, PDIA4, PEAK1, PHYHIPL, PIM3, PLCB4, POLD1, POLG, POLR3E, PPP1CC, PPP1R14A, PRDX1, PRKCH, PRMT1, PRPF18, PRRC1, PSMA3, PSMF1, PTEN, PXMP4, PYGL, QTMAN, RAB11A, RAD54L2, RALBP1, RBL2, REEP3, REM1, RET, REXO4, RGS7, RMC1, RNFT2, RPL10, RPL23, RPL4, RPLP0, RPS17, RPS29, RRP12, RSRC2, RSRP1, RTCB, SACM1L, SART1, SCAF11, SCMH1, SCYL1, SEH1L, SELENOT, SEMA3A, SERPINC1, SF3A3, SGCD, SHROOM2, SLC10A2, SLC27A4, SLC3A2, SLC75A1, SLITRK4, SMARCAD1, SMARCE1, SMYD3, SNAPC2, SNX12, SPOCK1, SPRED1, SPRYD7, SPTSSA, SRP54, SS18L2, STIM1, STUB1, SUPT7L, SUSD6, SYF2, SYT7, SYT9, TCP11L2, TEF, TGFB2, TIMP4, TLE3, TLK1, TMEM114, TMEM147, TMEM47, TMEM9B, TNFSF11, TNRC18, TRA2B, TRIM29, TRIP12, TRIP4, TRPS1, TSC1, TSLIG3A, TTF1, UBB, UBE2S, UBE2V1, UBXN2A, UMPS, USF1, USP25, UTP25, VAMP3, VIRMA, VPS72, VTI1A, VXN, WARS1, WDR25, XKR5, ZBTB35, ZBTB43, ZC3H10, ZC3HC1, ZDHHC6, ZFHX4, ZMYND11, ZNF236, ZNF335

Column: 12868_2025_948_MOESM4_ESM.xlsx-Juvenile_Male_Non-Singer-geneId
Genes (274): AACS, ABCG1, ACADSB, ACO2, ACSF3, ACVR2B, ADAM8, AGPAT5, AIG1, AK6, AMIGO1, AP1G1, AP5Z1, ARHGAP21, ARID1B, ARID5B, ATF4, ATP6V0D1, BAHCC1, BASP1, BICRAL, BLOC1S1, BORCS8, BRAF, BRIP1, BRWD1, CALM1, CALM2, CAMTA2, CASC3, CCDC117, CCNG2, CCNI, CDK5RAP2, CDKN1B, CELF3, CFAP418, CHD2, CHIC2, CHN1, CLTC, COPA, CORO1C, CORO2B, CORT, COX7B, CRBN, CREBL2, CTDSP1, CTNNB1, CWF19L1, DDX24, DEDD2, DEK, DELE1, DNAJC5, DOP1B, DYNLT3, E2F6, EEF1A2, EEF1B2, EEF1G, EEF2, EFNB1, EIF4A2, ELAVL4, EWSR1, EXOSC7, FAM177A1, FANCI, FASTKD4, FBLIM1, FBXO31, FDX2, FKBP4, FMC1, FMN2, FOXO4, FOXP1, FYN, GAPDH, GGACT, GLIS2, GLRX3, GLYR1, GNA12, GSK3B, GTF3C1, HAUS7, HDHD2, HEXIM1, HINT1, HOMER1, HS1BP3, HSP90AA1, HSPA9, HSPD1, IGF1R, ILF2, ING3, INO80B, INTS14, IPO11, IRF2BP2, IRF2BPL, IRS2, IST1, JUN, KARS1, KAT6B, KDM3A, KDM5A, KDM6A, KDM7A, KIAA0232, KIAA0586, KLF10, KLF6, KMT2A, KMT2C, KMT2E, KNL1, LASP1, LEKR1, LHFPL2, LRP6, LRRN3, MAML3, MAPRE2, MBD5, MEAK7, MED29, MEF2A, METTL26, MLLT11, MLLT6, MORF4L1, MRPL1, MRPL11, MRPL19, MRPL48, MSH4, MSL1, MT-CYB, MT-ND4, MT-ND5, MT-ND6, MTA2, MYNN, NAV3, NCOA2, NCOA7, NDRG3, NDUFS7, NDUFV2, NELFCD, NEMF, NEURL4, NOCT, NOL4, NR2C2, NR2E3, NR4A3, NRDE2, NRP2, NVL, OAZ1, OGT, ORAI1, P4HA1, PAIP2B, PCDH10, PCYOX1, PDE4B, PDIA4, PEA15, PEX11A, PFDN4, PHF7, PHTF1, PIAS1, PIM3, PINX1, PKM, POLG, POLR3E, POP4, POU3F4, PPP1CC, PPT2, PRDM10, PRDX1, PRMT1, PRPSAP1, PSMA3, PSMG3, PTEN, PTK2, PTPRM, PUS7L, RAB11A, RBL2, RCC2, RCL1, REG4, REM1, REXO4, RHOF, RMC1, RPL21, RPL23, RPL27, RPL29, RPL36, RPL8, RPS26, RPS27, RPS29, RRP12, RUFY1, SACK1A, SACM1L, SCAF8, SCGN, SCYL1, SEMA6B, SFRP2, SKI, SLC27A4, SLC3A2, SLC7A6, SMC3, SPEN, SPRY2, SRCIN1, STARD4, TACC2, TBC1D15, TBL1X, TCF12, TCP11L2, TDRD15, TENM1, TFPT, TMEM69, TNRC18, TOB2, TP53RK, TPRKB, TSC1, TSLIG3A, UBE2D2, UBE2D3, UBE2K, UBE2S, UBIAD1, UBL4A, USP3, UTP6, VAMP3, VPS33A, VPS72, VTI1A, WARS1, XKR6, ZBTB16, ZBTB20, ZC3HC1, ZFAND4, ZNF207, ZNF236, ZNF335, ZNF385A, ZNF710

Column: 12868_2025_948_MOESM6_ESM.xlsx-FoxP2_Promoter_Binding-Gene_Symbol
Genes (22): AQR, ATP2A2, CALM1, CASK, FLRT2, FUS, GRINA, KIAA0232, METTL26, MRPL16, MTMR10, NFKBIB, P4HTM, RALGAPA1, RASEF, SECISBP2L, SELENOH, SLC31A2, STK24, TAF9B, TUBB3, WAPL
